Paper: PMC4949513
Gene lists read by software from the paper's tables and supplementary files (Rummagene). Names were converted to human gene symbols, whatever the organism studied; row order is not kept.

Column: LIV-35-2256-s001.doc-0-HGNC_Gene_Symbol
Caption: Table S1. Gene selection for Q‐PCR assays. Table S2. Liver biopsy RNA‐Seq total reads and % mapped to human genes. Table S3. Top 10 canonical pathways in gt1‐ and gt3‐infected liver biopsies versus controls. Table S4. Genes preferentially responsive to either IFN‐α or IFN‐γ in HepaRG and HuH‐7 cell lines. Fig. S1. Filtered RNA‐Seq sequencing library quality scores. Fig. S2. Viral genotype‐specific transcriptional changes within the liver. Data S2. Methods  Click here for additional data file
Genes (14): CDC73, CXCL9, GAPDH, IDO1, IFIT1, IFNA2, IFNB1, IFNG, IFNL2, ISG15, RSAD2, TNFSF10, USP18, XAF1

Column: LIV-35-2256-s001.doc-3-Gene_Symbol
Genes (84): ACY3, APOL1, APOL3, APOL4, APOL6, ATP1A2, BATF2, BTN3A1, BTN3A3, C14orf132, C1R, C1S, C2, C4B, CA11, CAND2, CD274, CTSS, CXCL10, CXCL11, CXCL9, CYP1B1, CYP21A2, DHRS2, EIF2AK2, ERAP2, FAM20A, FBXO6, GBP1, GBP2, GBP3, GBP4, GBP5, GPR15, HAPLN3, HERC5, HERC6, HK1, HLA-E, HLA-F, ICAM1, IDO1, IFI27, IFI44, IFI6, IFIT1, IGFLR1, IL15, IL15RA, IL18BP, IL32, IRF1, ISG15, KLHDC7B, KRT4, MMP25, MUC1, NLRC5, NNMT, OAS3, PLAAT4, PPM1K, PRRG4, PSMB10, PSMB8, PSMB9, RIGI, RTP4, SERPING1, SLC22A2, SOCS3, SQOR, TAP1, TAP2, TAPBPL, TGM2, TNFRSF14, TNFSF14, TRIM15, TRIM22, UBD, UBE2L6, USP18, WARS1

Column: LIV-35-2256-s002.xlsx-Gt1vsGt3_Gene-Unnamed_2
Caption: Data S1. RNA‐Seq Significant Genes  Click here for additional data file
Genes (118): ACHE, ADA2, ADCY6, AKR1B10, ANXA13, APCDD1, APOD, AVPR1A, C1QB, C1QC, CAPN8, CASR, CCN1, CCN2, CD5L, CD74, CEACAM6, CHI3L1, CHRDL1, CHRNA4, CMPK2, CPVL, CXCL6, CXCL9, CYP2A7, DCDC2, DUOX2, DYNLT5, ERBB2, FAM111B, FAM151A, FBLN1, FCGR3A, FUT3, GABRP, GBP5, GTSE1, HBA2, HBB, HERC5, HERC6, HHLA2, HK3, HLA-DMA, HLA-DQB2, HLA-DRA, HLA-DRB1, IFI27, IFI6, IFIT1, IGLL5, IGSF9, ISG15, ITGB4, JCHAIN, KCNJ10, LGALS2, LGALS4, LGI1, MAB21L4, MARCO, MMRN1, MPZ, MSR1, MUC1, MUC13, MUC6, MX1, NELFA, NOP56, NPAS2, NQO1, OAS1, OAS2, OASL, PDCD4, PLA2G2D, PLCH2, PLEK, PRODH, PROM2, PRSS3, PTPRD, PZP, RETREG1, REXO1, RRM2, RSAD2, RUBCN, RXRG, SCAMP5, SCD, SCUBE1, SLAMF7, SLC25A15, SLC26A3, SLC28A2, SLC44A4, SLC5A12, SLC6A19, SLC6A8, SMIM24, SPATA21, SPINK1, SPP1, ST6GALNAC1, STIM1, TCN1, TESK1, TFF3, TMC4, TMEM45B, TOP2A, UCKL1, UPP2, XPNPEP2, ZC3H3, ZWINT

Column: LIV-35-2256-s002.xlsx-CtrlvsGt1_Gene-Unnamed_2
Caption: Data S1. RNA‐Seq Significant Genes  Click here for additional data file
Genes (281): ABI3BP, ACHE, ADAM28, ADAMTS1, ADAMTS17, ADAMTS4, AKR1B10, ALDH1A3, ALPK2, ANKRD54, APCDD1, APOA4, APOBEC3G, APOD, APOL3, ARHGAP33, ASCL1, B2M, B3GAT1, B3GNT3, B3GNT7, BATF2, BIRC3, BST2, BTN2A2, BTN3A2, BTN3A3, C6orf141, CASR, CCDC80, CCL19, CCL20, CCL21, CCL5, CCN1, CD22, CD24, CD3D, CD3E, CD44, CD79A, CEACAM6, CFTR, CHRNA4, CHST4, CKM, CMPK2, COL4A5, COL5A3, CPSF1, CSAG1, CSF2RB, CSTA, CXCL10, CXCL13, CXCL9, CYB5R2, CYP1A1, CYP26A1, CYP2D7, DDIT4, DDX60, DDX60L, DGKA, DHX58, DOP1B, DUSP1, EFEMP1, EFHD1, EHF, EIF2AK2, EMB, EMP1, EPB41L1, EPSTI1, ESPNL, ETV7, F13A1, FAM124B, FAM151A, FBLN1, FCER1A, FCHSD1, FCMR, FCRLA, FNDC5, FOS, FREM2, FXYD3, GABRP, GADD45B, GADD45G, GBP1, GBP3, GBP4, GCK, GPR88, GRAMD1B, HAUS4, HDAC11, HELZ2, HERC5, HERC6, HLA-A, HLA-DOB, HLA-DQA1, HLA-DQB1, HLA-E, HLA-F, HMGCS1, IFI16, IFI27, IFI27L1, IFI35, IFI6, IFIH1, IFIT1, IFIT2, IFIT3, IFIT5, IFITM1, IGFBP2, IL32, IRF7, IRF9, ISG15, ISG20, ISM1, ITGA3, ITGB4, ITM2A, JDP2, KCNN4, KCNS3, KLF5, KNL1, KRT19, LAMP3, LAP3, LDLR, LGALS2, LGALS3BP, LPCAT4, LTF, LYPD6B, LYZ, MAB21L4, MAL, MAPK13, MARVELD3, MDK, ME1, MEP1B, MGP, MMP9, MMRN1, MPZ, MRGPRF, MRO, MS4A1, MT1G, MT1H, MT1X, MUC1, MUC6, MX1, MX2, MYC, NCAM2, NHERF4, NLRC5, NOP56, NPW, NQO1, NR4A1, NRARP, NYNRIN, OAS1, OAS2, OAS3, OASL, PARM1, PARP12, PARP14, PARP9, PATL2, PDCD4, PEG10, PI16, PIGR, PLA2G2A, PLA2G4C, PLAAT4, PLIN1, PLSCR1, PRKCE, PRODH, PROM2, PRSS3, PSMB8, PSMB9, PTK6, PTPN7, PTPRS, PTPRU, RAPGEFL1, REC8, RELB, REXO1, RGS9, RHBG, RHOB, RIGI, RIPOR2, RSAD2, RTP4, RUBCN, RXRG, S100A6, S100B, SAMD9, SAMD9L, SCUBE1, SERPINE1, SGK1, SHISA5, SLC15A3, SLC16A1, SLC16A12, SLC16A14, SLC26A3, SLC29A4, SLC2A12, SLC44A4, SLC5A1, SLC5A12, SLC6A19, SLFN5, SMIM24, SMOC2, SOCS2, SP110, SPART, SPIB, SPINK1, SPINT1, SPP1, SQLE, SRD5A2, ST6GALNAC1, STAT1, STIM1, SUSD4, SYT9, TAP1, TAP2, TCAP, TCIM, TCN1, TDRD7, TESC, TFF1, TFF2, TFF3, THBS1, THRSP, TMC4, TPPP, TREX1, TRIM21, TRIM22, TRIM69, TRPV3, TUBA4A, UBD, UBE2L6, USP18, VWCE, XAF1, ZBP1, ZNFX1

Column: LIV-35-2256-s002.xlsx-CtrlvsGt3_Gene-Unnamed_2
Caption: Data S1. RNA‐Seq Significant Genes  Click here for additional data file
Genes (460): ACAP1, ACKR3, ACSM1, ACTA1, ADA2, ADAM28, ADAMTS4, ADAMTSL5, ADCY6, ADGRD1, ADGRE1, AKR1B10, ANKRD54, ANKRD65, AOAH, APOA4, APOBEC3D, APOBEC3G, APOL3, APOL6, AQP1, ARHGAP25, ARHGAP30, ARHGAP33, ARHGAP4, ARHGAP9, ARHGEF3, ARSF, ASB2, ASF1B, ATP2A3, AURKA, AVPR1A, B2M, B3GAT1, BATF2, BICC1, BIRC3, BIRC5, BLK, BLVRA, BST2, BTN2A2, BTN3A1, BTN3A2, BTN3A3, C16orf54, C19orf38, C1QC, CALML3, CBLN3, CBX5, CCDC88B, CCL19, CCL21, CCL4, CCL5, CCR2, CCR5, CD180, CD2, CD22, CD38, CD3D, CD3E, CD3G, CD40, CD44, CD48, CD5, CD53, CD5L, CD6, CD69, CD74, CD79A, CD79B, CD83, CD84, CD86, CD8A, CD8B, CD96, CDC20, CDC45, CDCA5, CDH15, CDHR2, CDK1, CDKN2C, CELF2, CENPM, CENPU, CFTR, CHST4, CIART, CIITA, CKAP2, CKM, CLEC2D, CLGN, CLIC6, CMPK2, COL4A5, COL5A3, COL9A2, CORO1A, CPVL, CR2, CRP, CSF2RB, CSTA, CTSS, CXCL10, CXCL13, CXCL6, CXCL9, CXCR4, CYBB, CYP1A1, CYP26A1, CYP2A7, CYP2B6, CYTH4, CYTIP, DAPP1, DDX60, DDX60L, DEF6, DGKA, DOCK2, DUSP1, E2F1, EFEMP1, EGR1, EHF, EIF2AK2, ELF4, EMB, EMP1, EPB41L1, EPSTI1, ERBB2, ESPNL, ETV7, EVPLL, EZH2, F13A1, FADS6, FAM111B, FAM124B, FAM163B, FAM78A, FCER2, FCGR3A, FCHO1, FCHSD1, FCMR, FCN1, FCRL3, FCRL5, FCRLA, FDCSP, FGF21, FGL2, FKBP1B, FMNL1, FMO1, FMO2, FOS, FOSB, FPR3, FREM2, FYB1, GADD45G, GAPT, GBP1, GBP3, GBP4, GBP5, GCK, GINS2, GNG2, GPR174, GPR88, GRAMD1B, GTSE1, GZMA, GZMK, HAPLN3, HBB, HCST, HELZ2, HERC5, HERC6, HLA-A, HLA-DMA, HLA-DMB, HLA-DOA, HLA-DOB, HLA-DPA1, HLA-DPB1, HLA-DQA1, HLA-DQB1, HLA-DQB2, HLA-DRA, HLA-DRB1, HLA-E, HLA-F, HMMR, ICOS, ID4, IDO1, IFI27, IFI30, IFI35, IFI6, IFIH1, IFIT1, IFIT2, IFIT3, IFITM1, IGFBP1, IGLL5, IGSF9, IKBKE, IKZF1, IL15, IL27RA, IL2RG, IL32, INHBB, IP6K3, IRF1, IRF8, IRF9, ISG15, ISG20, ISM1, ITGA4, ITK, ITLN1, ITM2A, JAK3, JCHAIN, KANK4, KCNJ10, KCNJ16, KCNN4, KCNS3, KNL1, KRT19, KRT7, LAMP3, LAP3, LAPTM5, LCK, LGALS3, LGALS4, LMNB1, LSP1, LST1, LTB, LTF, LYZ, MAP4K1, MARCO, MCM2, MCM8, MCOLN2, MDK, ME1, MFSD2A, MICAL1, MMP9, MNDA, MS4A1, MSR1, MT1G, MT1H, MUC1, MUC6, MX1, MX2, MYO1G, MZB1, NCEH1, NCF2, NCKAP1L, NELFA, NIBAN1, NIBAN3, NLRC5, NOP56, NR4A1, NRM, NUSAP1, NYNRIN, OAS1, OAS2, OAS3, OASL, OLFM2, OSBPL3, OXT, P2RY6, PANX2, PAPLN, PAQR5, PARP15, PARVG, PATL2, PBK, PCSK4, PDE4B, PDGFD, PEG10, PGAP4, PHF19, PIK3CD, PIM2, PLA2G2D, PLA2G4C, PLAAT4, PLEK, PLSCR1, POU2AF1, POU2F2, PPP1R3G, PRC1, PRKCB, PRKCE, PRR18, PSMB10, PSMB8, PSMB9, PSTPIP1, PTK6, PTPN7, PTPRC, PTPRU, PTTG1, PZP, RAB11FIP4, RAC2, RACGAP1, RAD51AP1, RAPGEFL1, RARRES1, RASGRP1, RASGRP2, RELB, RET, RETREG1, RFX2, RGS10, RHOB, RHOH, RIGI, RIPOR2, RMI2, RNASE6, ROBO3, RPL39L, RRM2, RSAD2, RTP4, RUBCNL, RUNX3, SAMD9, SAMD9L, SAMHD1, SASH3, SCAMP5, SCUBE1, SECTM1, SEL1L3, SELL, SEMA4A, SERPINE1, SFRP5, SH2D1A, SH3BP1, SIGLEC10, SIRPG, SIT1, SLAMF1, SLAMF6, SLAMF7, SLAMF8, SLC12A8, SLC15A3, SLC16A14, SLC29A4, SLC7A7, SLFN5, SMIM24, SNX20, SOX7, SPART, SPATA21, SPIB, SPINT1, SPOCK2, SQLE, STAT1, STK17B, STMN1, SYCE1, SYK, SYT9, TAGAP, TAP1, TAP2, TARP, TBC1D10C, TCAP, TCF19, TESC, TESK1, TESPA1, TFPI2, THBS1, THNSL2, THRSP, TIGIT, TIMD4, TLN2, TLR1, TLR10, TMC8, TMEM154, TMEM238, TMEM45B, TNFAIP8, TNFSF14, TOP2A, TPPP, TRIM22, TRIM69, TRPV2, TSPAN32, UBASH3A, UBD, UBE2C, UBE2L6, UBXN10, UCKL1, UCP2, UNC119B, UPP2, VAV1, VTCN1, WDFY4, XAF1, ZAP70, ZBP1, ZNF675, ZNFX1, ZWINT
